Paper: PMC12313811
Source: Rummagene, which extracts columns of genes from supplementary tables. Genes are given as human symbols even where the study used another organism, and not in the table's order.

Column: 10695_2025_Article_1539.nxml-Table_1-Gene
Genes (7): G0S2, SFRP2, ACP6, HSPA12A, IGFBP3, APOD, APOA1

Column: 10695_2025_1539_MOESM1_ESM.pdf-8-Ptprz1
Genes (14): ITSN2, TAGLN3, CREM, ARMH4, RBIS, IPO4, RNF19A, RDH12, TFAP2A, PSME2, FKBP1B, RHOU, LARP4B, CACNA2D4

Column: 10695_2025_1539_MOESM1_ESM.pdf-10-INPP5J
Genes (16): COL28A1, UNC80, TPPP3, IGFBP5, SUSD1, SFRP2, AANAT, RAMP1, RHOBTB3, TNC, DOCK5, ADGRD2, ALOXE3, RAB9A, ENTPD2, PHYHIP

Column: 10695_2025_1539_MOESM1_ESM.pdf-13-Hhipl1
Genes (15): HS3ST3B1, DPP3, PRELID3B, TFAP2C, PLEKHF1, RTN2, PDE6H, MIIP, IFFO2, SOCS3, HSF5, RBBP6, HEPHL1, MPRIP, HEBP2

Column: 10695_2025_1539_MOESM1_ESM.pdf-16-Obscn
Genes (16): TNC, MYLK4, KIFAP3, MEP1B, SLCO1C1, VTN, PRKCG, LIPE, NRDC, DHDDS, GRIN2D, ARL14, IGDCC3, DHRS11, BCO2, CNDP2
